Gene lists read by software from the paper's tables and supplementary files (Rummagene). Names were converted to human gene symbols, whatever the organism studied; row order is not kept.

Genes (5): IL22 GAPDH IL13 IL4 IL10
Column: IJBMS-28-63.nxml-Table_1-Gene

Paper: PMC11771339
